Paper: PMC12774552
Source: Rummagene, which extracts columns of genes from supplementary tables. Genes are given as human symbols even where the study used another organism, and not in the table's order.

Column: OncolRes-34-70180-s008.xlsx-Sheet1-Table_S1_Primer_sequences_used_in_this_study
Genes (7): ACTB, B2M, CD274, ETV4, HLA-A, HLA-B, HLA-C

Column: OncolRes-34-70180-s009.xlsx-Sheet1-Table_S3_The_28_transcription_factors_in_the_ETS_family; OncolRes-34-70180-s009.xlsx-Sheet1-Unnamed_1
Genes (28): EHF, ELF1, ELF2, ELF3, ELF4, ELF5, ELK1, ELK3, ELK4, ERF, ERG, ETS1, ETS2, ETV1, ETV2, ETV3, ETV3L, ETV4, ETV5, ETV6, ETV7, FEV, FLI1, GABPA, SPDEF, SPI1, SPIB, SPIC
